Gene lists read by software from the paper's tables and supplementary files (Rummagene). Names were converted to human gene symbols, whatever the organism studied; row order is not kept.

Genes (6): POMT1, LIPG, CCT4, SRL, MLLT1, NRL
Column: fpsyg-13-968733.nxml--Unnamed_0
Caption: for DRL. Finally, RT had a positive predictive effect for SRB and SRS (see **Table 5**)  Total, indirect, and direct effects of the variables in this study and 95% bootstrap confidence intervals (CI)SRBRTSRSDRLSRLNRLENLEDL

Genes (7): POMT1, MLLT1, SRL, LIPG, NRL, CCT4, SMS
Column: fpsyg-13-968733.nxml--Criterion_variable

Paper: PMC9386275
